Gene lists read by software from the paper's tables and supplementary files (Rummagene). Names were converted to human gene symbols, whatever the organism studied; row order is not kept.

Genes (8): RICTOR, CD28, NFE2L2, NUPR1, INSR, MYC, MAP4K4, MYCN
Column: ijms-24-08629.nxml--Upstream
Caption: factors (z-score < −3.1) and anti-inflammatory proteins CD28, CD3, and NFE2L2 (z-score < −3.9) (**Table 3**)  Upstream regulators proposed for HTN-T2DM and HTN heartsRICTORMAP4K4CD 437NUPR1PPARγCD28NFE2L2PPARαCD3MYCNPGC1αINSRMYC

Paper: PMC10218005
